Paper: PMC10081954
Gene lists read by software from the paper's tables and supplementary files (Rummagene). Names were converted to human gene symbols, whatever the organism studied; row order is not kept.

Column: v1.xml--Unnamed_3
Genes (526): ABCC9 ACAN ACP5 ACTB ACTG1 ACVR1 ADAMTS10 ADAMTS17 ADAMTSL2 AFF3 AGA AGPS AIFM1 AKT1 AKT2 ALG9 ALPL ALX1 ALX3 ALX4 AMER1 ANAPC1 ANKH ANO5 ANTXR2 APC2 ARHGAP25 ARHGAP31 ARID1A ARID1B ARSB ARSK ARSL ASAH1 ASXL1 ATP6V0A2 ATR B3GALT6 B3GAT3 B4GALT7 BANF1 BCL11B BGN BHLHA9 BMP1 BMP2 BMPER BMPR1B BNIP1 BPNT2 CA2 CANT1 CASR CBFB CC2D2A CCDC8 CCN6 CCNQ CDC45 CDC6 CDC73 CDH3 CDK10 CDKN1C CDT1 CENPE CEP120 CEP152 CEP290 CFAP410 CHST11 CHST14 CHST3 CHSY1 CILK1 CKAP2L CLCN5 CLCN7 COG1 COG4 COL10A1 COL11A1 COL11A2 COL1A1 COL1A2 COL27A1 COL2A1 COL9A1 COL9A2 COL9A3 COLEC10 COLEC11 COMP COPB2 CREB3L1 CREBBP CRIPT CRTAP CSF1R CSGALNACT1 CSPP1 CTSA CTSK CUL7 CYP26B1 CYP27B1 CYP2R1 CYP3A4 DDR2 DDRGK1 DHCR24 DHODH DLL3 DLL4 DLX3 DLX5 DLX6 DMP1 DNA2 DNAJC21 DNMT3A DOCK6 DONSON DSE DVL1 DVL3 DYM DYNC2H1 DYNC2I1 DYNC2I2 DYNC2LI1 DYNLT2B EBP EDN1 EDNRA EED EFL1 EFNB1 EFTUD2 EIF2AK3 EIF4A3 ELMO2 EN1 ENPP1 EOGT EP300 EPS15L1 ERF ESCO2 EVC EVC2 EXOC6B EXT1 EXT2 EXTL3 EZH2 FAM111A FAM20C FANCB FAR1 FBLN1 FBN1 FBN2 FERMT3 FGD1 FGF10 FGF16 FGF23 FGF9 FGFR1 FGFR2 FGFR3 FIG4 FKBP10 FLNA FLNB FMN1 FN1 FUCA1 FZD2 GALNS GALNT3 GBA1 GCM2 GDF3 GDF5 GDF6 GINS2 GJA1 GLB1 GLI1 GLI2 GLI3 GMNN GNAI3 GNAS GNPNAT1 GNPTAB GNPTG GNS GORAB GPC3 GPC4 GPC6 GPX4 GRK2 GSC GUSB HAAO HDAC4 HDAC8 HES7 HHAT HNRNPC HNRNPK HOXA11 HOXA13 HOXD13 HPGD HRAS HS2ST1 HSPA9 HSPG2 HYAL1 IARS2 ID4 IDH1 IDH2 IDS IDUA IFIH1 IFITM5 IFT122 IFT140 IFT172 IFT43 IFT52 IFT54 IFT80 IFT81 IHH IKBKG IL11RA IL1RN IL6ST INPPL1 INTU KAT6B KCNJ2 KDELR2 KIAA0586 KIAA0753 KIAA0825 KIF22 KIF5B KIF7 KL KYNU LAMA5 LBR LEMD3 LFNG LIFR LMBR1 LMNA LMX1B LONP1 LPIN2 LRP4 LRP5 LRRK1 LTBP1 LTBP2 LTBP3 MAB21L2 MAFB MAN2B1 MANBA MAP2K1 MAP3K20 MAP3K7 MAPKAPK5 MASP1 MATN3 MBTPS1 MBTPS2 MCM3 MCM5 MCM7 MECOM MEGF8 MEOX1 MESD MESP2 MET MGP MID1 MKS1 MMP13 MMP14 MMP2 MMP9 MNX1 MSX2 MTAP MTX2 MYCN MYH3 MYO18B NADSYN1 NAGLU NANS NBAS NEK1 NEU1 NF1 NFIX NIPBL NLRP3 NMNAT1 NOG NOTCH1 NOTCH2 NPPC NPR2 NPR3 NRAS NSD1 NSDHL NSMCE2 NXN OBSL1 OFD1 ORC1 ORC4 ORC6 OSTM1 P3H1 P4HB PAM16 PAPSS2 PCNT PCYT1A PDE3A PDE4D PDGFRB PEX5 PEX7 PGM3 PHEX PIGV PIK3CA PISD PITX1 PLCB3 PLCB4 PLEKHM1 PLOD2 PLS3 POLE POLR1A POLR1B POLR1C POLR1D POLR3A POLR3B POLR3GL POP1 POR PORCN PPIB PRKACA PRKACB PRKAR1A PRKG2 PRMT7 PRRX1 PTDSS1 PTH1R PTHLH PTPN11 PYCR1 RAB23 RAB33B RAD21 RASGRP2 RBBP8 RBM8A RBPJ RECQL4 RFLNA RIGI RINT1 RIPPLY2 RMP64 ROR2 RPGRIP1L RPL13 RSPO2 RSPRY1 RUNX2 SALL1 SALL4 SBDS SCUBE3 SEC23A SEC24D SERPINF1 SERPINH1 SETD2 SF3B4 SFRP4 SGK3 SGMS2 SGSH SH3BP2 SH3PXD2B SHH SHOX SIK3 SIX1 SIX2 SKI SLC10A7 SLC17A5 SLC25A24 SLC26A2 SLC29A3 SLC34A3 SLC35B2 SLC35D1 SLC39A13 SLC4A2 SLCO2A1 SMAD2 SMAD3 SMAD4 SMAD6 SMARCA4 SMARCAL1 SMARCB1 SMARCE1 SMC1A SMC3 SMCHD1 SMO SMS SNRPB SNX10 SOST SOX9 SP7 SPARC SPECC1L SQSTM1 SRP54 SUMF1 SUZ12 TAB2 TBC1D24 TBCE TBX15 TBX3 TBX4 TBX5 TBX6 TBXAS1 TCF12 TCIRG1 TCOF1 TCTN3 TENT5A TFAP2B TGDS TGFB1 TGFB2 TGFB3 TGFBR1 TGFBR2 THPO TMCO1 TMEM165 TMEM216 TMEM38B TMEM53 TMEM67 TNFRSF11A TNFRSF11B TNFSF11 TONSL TOP2B TP63 TRAF7 TRAIP TRAPPC2 TREM2 TRIP11 TRPS1 TRPV4 TRPV6 TTC21B TWIST1 TXNL4A TYROBP UBA2 UFSP2 VAC14 VCP VDR VPS33A WDR19 WDR35 WNT1 WNT10B WNT3 WNT5A WNT6 WNT7A XRCC4 XYLT1 XYLT2 ZIC1 ZIC3 ZMPSTE24 ZNF462 ZSWIM6
